Gene lists read by software from the paper's tables and supplementary files (Rummagene). Names were converted to human gene symbols, whatever the organism studied; row order is not kept.

Genes (40): ACKR3 CCL22 CCL24 CCL4 CCR1 CCR2 CCRL2 CD209 CMKLR1 CSF1 CSF2 CSF3 CSF3R CX3CR1 CXCL1 CXCL13 CXCL2 CXCL3 CXCL5 CXCL6 CXCR2 CXCR3 EBI3 IL10 IL12RB1 IL19 IL1A IL1B IL1RN IL23A IL24 IL27 IL27RA IL2RA IL6 ITGB2 JAK3 LIF OSM TNFRSF14
Column: pharmaceutics-16-00409.nxml-Table_1-Gene

Genes (21): ACKR3 BMP6 CCL2 CCL20 CCL24 CCL7 CCR1 CCR3 CSF3 CSF3R CXCL1 CXCL2 CXCL5 CXCL6 CXCL8 CXCR2 IL11 IL1A IL1B IL23A IL24
Column: pharmaceutics-16-00409.nxml-Table_3-Gene

Paper: PMC10974540
